Paper: PMC7057957
Gene lists read by software from the paper's tables and supplementary files (Rummagene). Names were converted to human gene symbols, whatever the organism studied; row order is not kept.

Column: 41467_2020_Article_15046.nxml--Nearest_gene
Caption: conditioning on known risk variants in Asians (Supplementary Data 6). Eight loci, 5q11.2, 6q25.1, 9p21.**3**  Eight novel breast cancer risk-associated SNPs located within previously known loci in Asians: a conditional analysisLOC105378979ESR1CDKN2BZNF365LOC105370003CASC16SLC14A2NRIP1
Genes (5): CDKN2B, ESR1, NRIP1, SLC14A2, ZNF365
